Paper: PMC13789064
Source: Rummagene, which extracts columns of genes from supplementary tables. Genes are given as human symbols even where the study used another organism, and not in the table's order.

Column: 13555_2026_1935_MOESM1_ESM.pdf-0-Gene
Genes (7): IVL, YWHAZ, CLDN1, OCLN, TJP1, FLG, AQP3
